Paper: PMC3638713 (part 27 of 31)
Gene lists read by software from the paper's tables and supplementary files (Rummagene). Names were converted to human gene symbols, whatever the organism studied; row order is not kept.

Column: OTT-6-447-S4.xml.xls-t-test_p-value_threshold_0_05-Unnamed_112
Caption: Health. The fold changes of genes that were upregulated in cancer are also reported (**Supplementary Table 4**)  The fold change of genes that were upregulated in cancer
Genes (777): HCFC1, SLC26A6, CLEC16A, ARMC9, SOS2, SSR1, CHD8, CDKN3, UBFD1, VPS16, CKAP2, KLHL23, H2AX, RPL7, TBCE, FIRRM, PRKDC, AGPAT4, ZFX, NOMO1, MRS2, LAMC1, NME3, WDR55, TBC1D22A, SGSH, LCN2, CSNK2B, ZSCAN31, FRY, GINS1, PPP2R1A, PSMD2, CCDC88A, RAP2A, LIMS1, SAC3D1, KIFC1, EEA1, LGTN, PBX2, SKP2, RRP7A, EHMT2, SOHLH2, NR1D2, CENPM, RHOC, NUP37, CSTF2, RALA, OSER1, SMPX, RNH1, SOX30, PALS1, CEP97, BRD3OS, GPN1, WDR70, MAPK1, TNPO3, LOXL2, PSMD14, RAB11FIP3, RPL23, TSC2, CERK, EFCAB11, TRIM24, NPM1, CDCA3, CNPY2, POLR1D, HDAC2, TK1, CAD, GDF10, GEMIN6, ATN1, TAB1, CKAP4, RFC3, DNAJC13, UBE2C, NUP214, CBX4, FEN1, RUVBL2, NUDT1, CHM, PRPF6, SSX3, SLC39A9, POLD1, PRPF31, HOXD4, HCFC1R1, TMEM106C, HPS4, NSFL1C, TRIM16, STMN1, TAF9, DPP4, YKT6, MMP11, EMG1, PUS1, SNRPD2, FGF2, AMDHD2, XAGE1B, RAD51C, NELFE, GDE1, OCRL, SSX2B, NUP42, RGPD6, HSPB1, B4GALT6, TOP3A, ACTMAP, SSX2IP, DRC8, AHSA1, PRMT5, CCT6A, TUBA3C, PFDN6, PLA2G6, EXOC2, CTTN, EIF3H, CLN3, CPD, FADS1, HOXA7, HHIPL2, EXOSC2, HSPH1, ACP6, SMAD3, TOX4, DDX41, CHEK2, SUPT4H1, TOX3, NOL12, PRKCI, RMND5A, H2AC17, ATXN7L3B, ZDHHC3, WIZ, ANKZF1, SLC25A44, CCNB2, THOC6, REPIN1, SGSM3, SLC1A4, JARID2, LYRM4, PRRC2A, NHP2, TUBGCP2, TYMS, THADA, CBX5, MRPS16, ACTR1A, SLC38A6, GTPBP3, SNRPB2, GBA1, EFNA4, PTMA, LAPTM4B, CDK7, TSR1, SLC52A2, MCM4, ATXN1, DEF8, NOL7, TUBB, GGA1, HSP90AB1, FRS3, NFRKB, SAE1, LSM14B, ZNF576, SHQ1, SLC39A7, FZR1, H3C3, AKR1C2, RNF8, NLE1, GMPS, MELK, CAPN1, NOMO3, HOXD9, SMC2, MTA1, GNAI1, EIF2AK1, TLE1, SSX2, AKR1C1, C1GALT1, STT3A, JADE2, TTLL5, AREL1, SAFB2, SPP1, PRUNE1, SEPTIN8, NKRF, IPO5, LOX, RAB40B, SEC24C, STXBP6, FSCN2, MAST2, SLC25A30, GCN1, CS, DOLK, EIF2B4, EXOSC5, RACGAP1, IFT38, EPS15L1, AACS, WHR1, COLGALT1, RBMX2, LLGL2, SYT1, TSNAX, RBM10, FAM50A, DYNLRB1, DEK, CAPN15, CSTPP1, AURKB, CDK4, CDC25C, DOCK4, AMBRA1, TWF1, ZWINT, ARHGEF40, ARHGAP26, RPN2, DHX16, SRPK2, RBMX, GINS3, ING1, RNF31, TRRAP, ANGPT2, NOC4L, DPP3, TIAL1, MAP4K4, PBK, BAX, RAD54B, ATXN2, CGREF1, CDC7, CAMLG, H2BC9, DLGAP5, ZNF79, PLK4, DCTPP1, WDR6, ALG8, RALY, HGS, CEP112, ZBTB18, DTYMK, DLAT, TAF2, NONO, NEU1, RPP21, UBN1, RPL10A, BTF3, RPP38, SNTB1, RHEB, RAD51AP1, DLG5, ESM1, BBLN, NUMA1, WASHC2A, CKAP5, VAMP7, SREBF2, LAGE3, SLC39A4, KIF20A, NUP153, ZSCAN16, MZF1, EIF6, PAX8, BRD3, RNF187, POLM, CD36, SPIN2A, HNRNPH2, STK25, HSPA13, ZNF189, EXOSC7, LDAH, DCTN2, AATF, TRIM39-RPP21, XK, COPS6, IPO8, SPON2, PAK4, H2AZ1, AP5Z1, GMNN, FCF1, KITLG, ACTL6A, PGLS, SSX1, CDK1, ASXL2, HSF2, NBAS, ZNF692, PARD3, CCDC86, SSX4, FGF13, KIF18A, GPHRA, MEX3D, TM9SF1, XRCC4, TUBA1C, AP3B1, DXO, CLIC1, GPX2, ATG13, NPLOC4, CANX, PPAT, UNC45A, PKD1, LIMS3, CAMSAP1, MED20, MAD2L1, SSX4B, NELFB, LSM2, VBP1, ABCC10, PPM1G, LRPPRC, NETO2, DDX11, DCLRE1B, TUBB4B, KNOP1, CELSR3, AKR1C3, FOXM1, UBE2A, ENC1, FANCG, KIAA0408, TALDO1, KIF4A, UBE2V1, DDA1, MSH5, SMARCA4, GNPAT, PRR3, EZH2, HIF1AN, MET, MID1IP1, RPL23A, KIF14, CDC27, ANO10, SENP3, PATZ1, CYP2R1, GOLGA2, TUBA1B, TMEM147, RRP12, TRIM37, MYO9B, NSD2, METTL13, MCM7, MAP3K9, PCIF1, TARBP1, PPP1R37, TBL3, CANT1, UTP25, BLTP1, KCTD5, ACTN1, CRKL, GM2A, PPM1F, ABCC9, TP53, PSMD11, APIP, SNRPB, VARS1, RNPS1, PARG, KCTD20, ARIH2, UGGT1, EIF3E, MEGF8, NEK2, MAVS, MCTS1, CBX1, C6orf62, ZNF174, ITGB3BP, PIGT, AIMP1, ZSCAN12, PAK1IP1, KDELR1, PLCB1, CFL1, LSM4, U2AF2, METTL18, RASSF4, G6PC3, IDE, PTTG1, MOSPD2, CARS2, H2AC14, SPIN2B, PIGC, TOMM40, SAMM50, DNMT3B, WDCP, RGPD5, RRM2, EIF2B2, BORA, ITPA, NME6, OSGIN1, METTL25B, WASHC2C, GTF3C2, CHAF1A, NLGN4X, CTBP1, LEF1, MORC2, ATP6V0E1, DGCR2, XAGE1A, HMMR, COG2, ITGB1BP1, CASK, ELMO1, CCNB1, HOXD3, TIMELESS, H2AC7, PRIM1, YWHAQ, CENPF, ABCF2, SLC35E3, NAP1L1, CBX3, MRGBP, DHX34, H2BC12, TPTE, PSMD10, GLB1, PSMD4, IARS2, METAP1, TRIM28, BIRC5, ZSCAN9, TSEN2, HRAS, TAOK2, COL4A3, DRG1, MMS19, CSE1L, HTR4, DDX49, CNOT8, LBR, PPIA, LRP4, SLC11A2, MED12, FAM168B, CCT7, ADISSP, MAPK14, PRKAR2A, EIF5A2, UFD1, PBXIP1, ECT2, HNRNPA3, BCR, UCKL1, GPHRB, POLR1F, POLE2, H2BC3, PEDS1-UBE2V1, BCAP31, ANAPC1, BUB1, PCGF1, RBM42, UTP14A, NELFCD, LARP1, PUS7, GTPBP2, COG7, H2BC12L, TPP1, OTUB1, PSG2, GTF3C1, AKIP1, MRPS35, CDC23, PRIM2, ASPM, NCAPD2, E2F5, CENPI, GRN, DTL, NUTF2, DHX57, MPPED2, DCTN1, NOMO2, AURKA, MKRN2, FOXRED2, PCLAF, NIF3L1, TIGD6, MSI1, NAA10, RPS10, H2BC5, FAM216A, ORMDL2, SUPV3L1, CDH13, FLOT1, AFDN, CENPU, SMARCC1, RIC8A, SAXO6, MCRS1, NUDCD3, SAPCD1, H2BC17, HNRNPUL1, TBCB, H1-2, INTS3, IDS, PSMD1, MCM3, GSTCD, TBCC, TOP2A, H3C10, RFC4, TTC27, H2AC6, SPDL1, CENPN, NARF, CDKAL1, H3C4, FBXW2, FNTB, HS1BP3, ZNF222, DPM2, ABCC5, PIR, TRIM27, TNPO1, HTATIP2, HARS2, OXA1L, PRC1, S100A10, IRGQ, HEATR1, GPR39, MKI67, CUL4B, ZNF318, ROBO1, PKP4, ATG4B, UCK2, RRP9, PSG1, UBE2O, ANAPC2, NT5DC2, DAZAP1, LRRC59, SET, SNRPC, UNKL, GTPBP10, SMARCD1, AVL9, PODNL1, UBE3B, TXNRD1, KXD1, MAGEA1, COX20, BRMS1, ATP6V1D, TP53BP2, OTUD7B, PSME3, RRAGA, DLG1, POLL, ZNF282, CETN2, KPNA2, ZNF208, ARHGEF11, EIF3B, RANBP17, ABHD17B, USP22, ARL4A, E2F8, UBE2Z, POU4F2, SLC61A1, ZNF142, POU2F1, VPS50, LMNB1, FBXW11, CCNE2, ACTR3B, UTP18, CCHCR1, TMEFF1, ATP13A1, RETREG2, TAF6, OGG1, APOOL, PFAS, REXO4, BOLA2B, MEA1, NFKBIL1, DNAL4, RNGTT, CLCN7, CKS2, SRPK1, TKT, UBE3C, SMARCAL1, DNMT3A, ARFGEF2, FXR1, DNAAF5, OXLD1, IPO9, PPIL2, BOP1, THOC5, HARS1, PDCL, FOCAD, PIAS4, NUP160, NR2F6, TSEN34, TRIM39, ABCC2, TSN, CDC123, C17orf75, RTCB, RNASEH2A, DAXX, RAB15, BOLA2, SSRP1, RECQL, HSPD1, BRD8, COCH, TBC1D16, SLC25A14, IPO7, MTCH1, SART1, MAP4, ETV3, CORIN, COPS7B, EDA, MCAT, TBCD, CCT2, PITPNC1, BRCA1, XRCC6, KCMF1, CEP162, TTK, SEMA3F

Column: OTT-6-447-S4.xml.xls-t-test_p-value_threshold_0_05-Unnamed_116
Caption: Health. The fold changes of genes that were upregulated in cancer are also reported (**Supplementary Table 4**)  The fold change of genes that were upregulated in cancer
Genes (887): CSRNP3, HS2ST1, HTR1D, MKRN1, FLII, POMZP3, WFDC9, NOP14, ZXDA, VPS45, PBXIP1, BCS1L, LMAN2, RABEPK, TALDO1, RMND5A, NUP62, HSPD1, PSMA7, RABL3, ADRM1, HOXD3, TNPO3, EFNA4, FPGT, ZFTRAF1, FBXW10B, VPS13B, TAF7, KHNYN, MVP, DPY19L4, AKR1C3, PSMD2, GSTA4, CENPI, TMCO1, DGAT1, VARS1, TMEM72, PTK2, DUSP19, TRIM33, GRB2, SLC35A2, SFMBT1, NCSTN, RGS7, AZIN1, TAOK2, BAD, SLC46A1, DOK4, TSPAN3, ZHX3, PEX11B, NDUFV1, KAT2A, VCPIP1, SMOX, LRPPRC, SENP1, DNTTIP2, NFE2L1, SUGP1, B3GALNT2, SRI, ZKSCAN1, TAF4, EZH2, WSCD1, FAF2, BUB1, ZNF142, ITGA6, H4C15, NUP214, GBA1, PSMD1, SMARCD2, ELP1, PLXNC1, LSM4, MFN1, SCD, RNF187, RTEL1, ABCF2, UTP25, NELFB, SLC67A1, EBNA1BP2, GRINA, CDKN3, DESI2, HDGF, KCNA6, TRPC4AP, TM9SF1, PSMC3IP, TAP2, IPO5, ARHGEF7, COASY, CLTA, DDX42, COIL, HEXA, MAP4K4, ABCB8, RUVBL2, HARS2, CNN3, STPG3, GOSR2, NDUFB3, RABIF, EPRS1, TOMM40, INVS, GDI1, ZBTB24, NRDC, ZFR, SUZ12, TRIM24, UMPS, MTX2, RRP15, EEF1D, CETN2, HGS, ITGB1BP1, ZNF7, SZT2, PRR14L, BCL9, PRMT3, RNF40, TMEM67, NECAB3, SPICE1, GBF1, TXNL1, BRD3, PKP4, CYTH1, LSM3, NFKB2, DPM2, LRRC42, ZNF652, SREK1IP1, CELSR3, KRTAP7-1, CACTIN, RRP1B, HSPA4, RAD23B, SLC25A1, URM1, TXN, SLC25A12, TPGS2, PRUNE1, GAD2, TAF2, FASTK, PIR, ZBTB39, CCNB1, RBM10, ERBB3, FAAP24, ANKHD1, SCAMP3, BAG6, ADCY6, SRM, WBP2, TOMM70, MGRN1, POLR2K, ING1, MAP2, RBIS, ESM1, STAU2, SSBP1, UBE4A, ZXDB, CDK20, BAG2, TIMELESS, AKR1C1, VDAC1, AIMP2, WFS1, IL6R, VSIG10, PRM1, ARL3, COX6C, ECPAS, GALK2, BCAT2, MORC2, CLN6, SLC38A10, NPC1, MARCHF7, NBN, STK3, SMURF1, SND1, FAM120A, FBXO46, NELFE, SLC9A8, CTNNA1, SGSH, FLNB, RARS1, POMK, CD58, CKS1B, MPHOSPH9, SRPK2, SLC4A2, PANX2, EMC2, ZNF560, GLMN, UBAC1, TARBP1, GPAA1, SNRNP200, HAUS5, COG5, RFX5, TBC1D9B, HLTF, POGZ, H4C4, KIDINS220, PSG7, HNRNPU, AP3B1, BLTP2, TCFL5, USP14, SLC39A4, SETDB1, PPIA, RBM33, HPCAL1, MAP4, ELOC, C6orf62, EPN2, ALDH3A2, UBE3C, DEDD, NLRX1, PSMD4, NHERF1, SNX7, ANGPT1, NPEPPS, POFUT1, RAB7A, TLE1, DHX30, LIG3, OGDH, CD34, TIMM17A, TMCO6, OPTN, GMFB, MRPL9, EIF6, BGLAP, CREB3L2, PSMD3, HUWE1, ZNF783, AURKA, VPS72, CLCN6, WASHC5, SEC31A, SSRP1, ATR, NEDD4L, LANCL1, RBM15B, GRIA1, ICA1, CTBP1, GPD2, L3MBTL1, ATP6V1D, ARFGAP2, FOXM1, RPP30, DTX2, MBLAC1, SCN4A, RAB40B, PI4KB, JUP, RFC1, GART, GABRA2, ACACA, KPNB1, POLR2J2, JTB, SPG11, SSX2IP, EDIL3, TPD52L2, PLCH1, CHERP, DUS4L, SMPD2, HSDL2, MCRS1, ALG3, SEC16A, PGAP2, ABCD1, CASC3, KEAP1, ASPH, FAM53A, RBM19, ZNF623, NDUFS2, GNPAT, HAX1, AK9, SMARCA4, FHIT, UBR5, ATIC, MED7, RND2, TTK, CTNNB1, ZKSCAN5, TMEM115, HOXD4, DHX34, GPR107, IQCJ-SCHIP1, ZNF664, NMT1, IPO13, ZC3H3, BOLA2, RBCK1, SGPL1, DRC8, TGFB2, SLC35D2, NAT9, SRCAP, CNPPD1, AP2B1, KNOP1, MAP3K11, ZSCAN30, ROBO1, OR51B5, ATP6V1C1, NCAPH2, METTL13, TPR, IFRD2, NHSL2, DKC1, TTLL4, EP400, CSNK1D, DPH2, PRPSAP1, UGDH, INTS1, CBX1, PTPRF, CCT6A, FBXW2, CHD1L, POLR1C, RNPEP, THEM4, VPS11, DLAT, CERS6, COA1, INA, MTA2, ABCF3, WWP2, WWP1, HMBS, TMX2, ANKRD46, ATRIP, TMPO, TSEN54, BAG1, ATP2A2, PSME2, NUP42, POP7, CD200, ERICH1, SQSTM1, CEP152, LARP1, PARP2, MAN2C1, SIK2, DAP3, KDM3A, SF3B2, CNOT4, PSMB4, HSPA9, UBAP2L, NSF, PSMC5, ITGB3BP, MAPKAPK3, PI4K2A, FEN1, KIAA0232, ZNF789, ARPC1A, GPSM2, OGG1, ACTR1B, TRRAP, CCT8, KLHDC10, ARHGAP35, SDC2, SHOX2, MRTFA, NEDD4, KAT7, KDM3B, QRICH1, AKR1C2, ABCC5, TRAF2, UBD, CCNE1, CDH13, LASP1, ARHGEF11, BANF1, NME1, PUF60, VBP1, COMMD4, AFG2B, MAP2K5, XPOT, ANKHD1-EIF4EBP3, FBF1, PPFIA1, RHBDL2, YWHAZ, GTF2I, TBC1D31, MTOR, TUBB4B, MAPK1, LAMTOR5, SREBF1, NIPBL, AREL1, DVL3, NLE1, ATP6AP1, GOSR1, FANCI, RNF185, MACROD1, DTYMK, PLCB1, COX6B1, SMG7, PSMD14, PTGES3, PMS1, PRSS3, ATP6V0E1, TCOF1, RPL8, GORASP2, PEX19, MGST3, EXOSC2, TLK1, BRMS1, SLC39A7, RABGAP1, STC1, PRKCA, PDHX, MAD2L1BP, IGSF3, RNF139, MELK, TONSL, RAI14, CUL7, MRPL58, CDK7, PDE4A, LIG1, SLC19A1, ASAP2, HSP90AB1, PCGF1, CADM4, STIL, MIPOL1, UBA1, GMPS, GIN1, CHTOP, SMN2, OSER1, CCDC66, TBKBP1, SGO1, TM2D3, ZNF277, ANKLE2, COPS5, BMI1, KCTD2, CPNE3, RBBP5, SCAP, FN1, PURA, HACD2, KIF3B, ADAR, TERF1, CENPL, FUT9, SNRPA, SNRPD3, STOML1, CDC14B, CAPN7, SLC61A1, FAM149B1, CKAP5, BUD23, SKAP2, IP6K1, ESRRA, ANKRD40, KCNJ5, PSME3, MRPS12, CCHCR1, BOLA2B, RHOBTB3, GPR135, EIF5B, DYNLL1, CYB5R1, PEX13, SETD2, QTGAL, TNFRSF6B, CHML, ANKRD26, ATXN2, PRKAA2, TSG101, IMMT, ZNF3, TBL1X, TATDN2, CTSA, EFCAB11, BLZF1, PIEZO2, FAM111B, SEMA4F, RBFOX1, STARD7, PWP1, MLEC, DNAJC7, NSUN5, GPI, CAMK2G, WASF1, HSPB1, GOLGA3, ZBTB11, NCAPH, QDPR, RBMX2, MKI67, GPR176, TESK1, AGPAT1, GFUS, TARDBP, RELA, ITGA7, LAPTM4B, DPAGT1, CFL1, SCAMP1, NME1-NME2, TBL2, ENTREP3, NDST1, ZNF250, HMGXB3, RHEB, AATF, ZNF620, HSF1, HMGA1, POP1, PHLDB3, SART3, DCAF8, RHBDD3, TBC1D16, BAP1, FXR1, ZBTB33, CYC1, TMEM106C, COP1, GRB10, DNAJC24, PPARG, NHP2, PML, DDX49, UNC13B, WDR62, BRD2, SMC2, PRKAB2, NMNAT1, PDHA2, ZNF569, NUDCD2, HMGB3, SMARCC1, MSH3, DDB1, LSS, SMN1, NME2, WASHC2C, CENPA, RFNG, NVL, H4C14, NCOA2, CNPY2, PRKAR1A, CAP2, FLAD1, NARS1, WIPF2, UVSSA, ONECUT2, ABCB6, IFT25, RGS12, ISCA1, PRDX1, PSMD11, CLK2, SSUH2, PIP4K2B, RDH10, PPOX, CENPF, CPSF6, MTFR1, SDHC, HTATIP2, GCN1, TP53BP2, ATP9A, IGF2BP3, RALBP1, CCNT1, HIPK4, UQCRB, USP31, UBE2S, SCRIB, CPSF1, ATP6V1H, EIF3J, NUDCD3, SPTAN1, COCH, TAF6, SCHIP1, UBE2M, NGDN, JMJD6, ERI3, RARA, CSNK2B, MED8, DUT, HTT, BTBD8, ZNF746, CHD4, TMEM94, MED12, RNF44, ARIH2, USP7, CIAPIN1, PMVK, NAA10, DRG2, IDUA, MTSS1, MTDH, PSKH1, FOXK2, POLQ, ZZZ3, IRAK1, CAMLG, URI1, DCTN1, JRK, TAF9, CEP41, SF3B4, NF1, PSMA1, CCDC163, ZP3, AKAP1, MACROH2A1, NEK2, PARD3, EFNA3, MED24, PDE4DIP, MEN1, AVIL, TOX4, ZNF248, LSAMP, JCAD, SMARCC2, ATP6V0A1, PRKAR2A, PMF1, NXT2, CANX, ARMCX5, GLB1, TCEA1, TSC2, CCT4, NSA2, NOP16, RBM8A, PTBP1, HNRNPA3, GINS4, IK, CLN3, PAFAH1B3, PPP2CA, CCNE2, HSPA1A, MPC2, ATG9A, SEC24C, FZR1, TRIM28, RAD21, ZNF174, H1-0, ZNRD2, BRD3OS, CNOT9, PSMD8, COL11A2, MACROD2, ASB4, PDCD6, SUMO2, NUAK1, ZNF550, PRMT5, WIPI2, LAMA4, ZNF189, TTC1, TK1, SKIC3, DAXX, B3GAT3, NPR2, AKAP9, CCT3, RRP7A, ZIC1, SLC25A14, ADGRF4, NDUFS8, APOBEC3B, RRP9, RAC3, LRP5, CDC20B, B9D1, HSPH1, EWSR1, AP3S1, ELK4, CDK19, H2BC13, WASHC2A, USP20, GM2A, TMEM237, U2SURP, MZF1, DLGAP5, HRAS, UBE3B, TAX1BP1, ABCF1, STX10, EIF3B, PRKDC, IMPA1, FZD5, IARS1, NME6, NFRKB, NMT2, CHPT1, KPNA2, CGREF1, H3C2, DOCK9, ATP5ME, GANAB, GRN, COPA, BOP1, XPO1, PALLD, HSP90AA1, DEFB124, EIF2B5, GABBR1, RECQL4, AHSA1, CHAF1A, ALG8, WDR45B

Column: OTT-6-447-S4.xml.xls-t-test_p-value_threshold_0_05-Unnamed_118
Caption: Health. The fold changes of genes that were upregulated in cancer are also reported (**Supplementary Table 4**)  The fold change of genes that were upregulated in cancer
Genes (997): ATP6V1D, PLPP1, COX7C, U2SURP, NCOA1, SQSTM1, RERE, PAPOLA, TCTA, CDC45, CDKN3, HNRNPA0, TPGS2, STOML2, HSPB1, SMN2, PTBP1, OXA1L, FKBP1A, RGPD6, PLCG1, CDC6, DKC1, SERINC5, TRIM24, EHMT2, GAPVD1, RBM34, BCL2L11, NUDCD3, SATB2, MALT1, USP34, EME2, PPP2CA, FANCG, TONSL, TCEANC, GABPA, ZNF483, HNRNPA2B1, WIPI2, SIK2, COG5, POLR2J, PEX6, JAK1, SND1, URB2, NBR1, FXR1, PPP2R5A, MCM2, FBXL4, PTPRG, PSME3, OGG1, MBD1, STAM2, EIF3B, UBE2D2, MAPK1, ERG28, ASTN2, MCMDC2, HSD17B3, ATG14, FABP2, FAM149B1, KLHL20, LRP1, PSMD4, PRMT5, PCLAF, TOM1, PSMA7, ZNF148, CLK2, MEMO1, CBFA2T2, UBE2N, PUM2, SKIC3, BMERB1, ARF1, TTLL5, GPX4, NMT1, RGS12, FNTB, AKR1C2, ATIC, SFTPB, SSR2, SERPINI2, GRB10, PPP3CB, ARMH4, GRIN2B, KHDRBS1, NUDT4B, LRRC37A3, ZNHIT3, JTB, PSMB4, MGA, NPIPB3, DBF4, SAC3D1, APH1A, POLR2J3, GBA1, CCNA2, PDE6D, PRPF6, MOB3B, TRIM16, PAXIP1, BAG2, TRIP13, TUBB4B, PIGF, DIAPH1, MAPK9, TCEA1, ACTL6A, POLR2J2, YLPM1, STAM, ECPAS, FAM120A, SPTBN1, KLHDC10, G3BP1, HSDL2, FOXP1, CGGBP1, KMT2A, GDPD1, GOLGA2, KIF1B, IFT80, PDK4, THEM4, DPP4, DHX29, TBCE, RPGRIP1L, BUD31, MCM6, SDHD, RBM25, TFCP2, CCNG1, UBE2V1, ZNF548, CHPT1, KIF20B, SSRP1, TM9SF4, SMAD5, TRIML2, PLA2G6, NIPBL, SPARCL1, SSBP1, RMND5A, PIGC, TUBG1, SLC39A4, DBP, CCT6A, NDST1, THAP11, MAPK8, ATP5MF, ZNF595, PDCD6, PRDX1, HNRNPH1, ZNF345, CDK16, ORC4, CDK5, NAE1, MYCBP, UPF1, GM2A, ATG10, HNRNPK, FBXW10B, ARID4B, TMEM74, ANKHD1, MPHOSPH9, RAB13, AKR1C3, NLRP8, TARDBP, DFFA, SEC24A, RAD17, BUB1B, GNL3L, PAK2, ATOX1, TRIP11, EFCAB11, PTEN, ZNF474, CACYBP, TRMT61A, BRD3OS, EFNA4, HINT1, KLHDC3, CLIP1, MAP2, DIXDC1, NEK4, SNRPE, KDM3B, PEX2, CDKN2A, EXOSC2, ARHGAP5, PNISR, RGP1, CDC25A, METTL6, SNRNP70, BOLA2, NKX6-3, PSMC2, H2AZ1, ZFP2, RALA, CEP295, HIPK2, SIGMAR1, FOXM1, MFAP3, DLG1, LMAN2, MAPKAPK2, LTAP1, MELK, TPX2, PREPL, TMPO, CAP2, METAP1D, LSM12, UCK2, MAP3K9, CKS2, POT1, E2F2, ITGA6, TULP3, ELOVL5, CLIC4, GPSM2, CDT1, SMARCC1, H4C11, ITPR2, GET3, CTU2, ATL2, CNOT9, TFPI, VAMP4, GMFB, ARFGEF2, GNS, MSH2, SOCS5, PKMYT1, PIGO, CDK4, BOLA2B, LBR, CALB1, CENPA, LAMC1, ABCF1, MTSS2, SUPT7L, ZNF33B, HGS, DDX28, PDGFB, PKNOX1, ORC5, FNBP1L, PRKAR2A, CAMLG, TAF9, TTK, POU2F1, SYF2, TEX261, S100A10, DTYMK, DNAJC13, TMEM97, ASXL1, RRM1, SMC3, NEK9, C2orf72, RAB7A, TBC1D31, PRP4K, GLMP, TCTN2, MCRS1, YIPF3, PSMD3, RGS14, FBXW11, TUBB3, TMEM151B, PPP1CC, DPY30, MTMR4, RAB21, PCNA, H2AZ2, CALU, AP5Z1, PTGES3, ZNF207, PSMB5, CCT4, MSH3, BUD23, MAPKBP1, ZNF836, MCM7, PTPRO, MINPP1, PATZ1, DNAJB6, SRPK1, CDK2AP2, CSNK1A1, NPEPPS, KIF3B, NSA2, SERP1, SYNE3, PA2G4, DDX60L, MLANA, PPP6C, HFE, CNNM2, VPS52, PLK1, CTNNA1, USP46, ZNF500, PAICS, ZNF451, MAD2L1, ATOH7, TUBB, ZFYVE26, USP1, ANGPT2, RNF103, COG4, TNPO1, CDC23, MLLT6, CNST, PDIA6, PLS1, RRM2, KPNA1, HTRA2, METTL13, ZSCAN30, TMED2, KRT10, LTN1, AFDN, UNC13B, MTF1, HNRNPA3, TSFM, RAD23B, ESYT2, PHKG2, RAN, ZNF652, MCM4, TAF12, ZNF398, SLC1A4, PARP2, ALG3, NSD2, BUB3, AP1S1, BRS3, PPP1R11, KIF14, EIF4B, POLDIP3, DISC1, GPATCH2, ITGA7, RGPD5, SPC25, EIF4EBP2, ZKSCAN1, RNF44, SNX13, IL27, B3GALT6, HSPA5, SMN1, POLR2K, POLR3G, PSMD14, SPPL2B, STX1A, WDTC1, RELL2, TBL2, BNIP3, MEF2D, UBE2S, VAMP3, RAD23A, SMIM8, RPL28, AVL9, RPLP0, CENPE, UBE4B, VKORC1L1, FH, LIG3, CNOT4, SCAMP1, CEP19, CENPF, CDK1, STX6, PSMA3, ZBTB35, TAF7, BPGM, RAD21, SMURF1, ATF2, PPP2R5C, SLF2, THBS4, EIF1B, KANK1, RFC4, HSPA4, RASA1, KDELR1, SCAMP3, NRAS, HMMR, TXNL1, BAHCC1, CALCOCO1, NDUFA2, TUFT1, TMED9, SQLE, TKT, ENO1, ADNP, TMCO1, SNRPB, ZC3H14, RFFL, NEK2, COPE, RUSC1, YY1, SKP1, TAB3, ACP1, CREB1, TECR, LRPPRC, UCN3, NR5A2, LGALS8, JADE2, KIDINS220, NPAS2, LANCL1, PMVK, GTF2I, PHF7, SPTAN1, CD34, ARHGAP35, PDIA4, MAML1, ARPC1A, TBX6, LPL, ERCC8, DDX39A, DYNC1H1, UBE2D3, PSMB7, SCPEP1, DAD1, NFX1, CSE1L, ABCB6, LARP1, CNN3, PITPNC1, GATA2, TIMELESS, YME1L1, UBE3B, EFCAB14, MACF1, ERBB3, HOXB13, PIN4, RPA3, TTC1, MET, GTSE1, BLTP3B, SKP2, RFXAP, ILF3, PRPF40A, KIF11, P4HB, RAC3, ABCF2, KCTD20, ARHGAP33, TACC1, NDUFS4, HNRNPR, SNRPC, DCTN3, MED20, EIF4A2, DHX9, PEDS1-UBE2V1, PPM1A, UBE2C, H3-3A, MSH6, ADCY10, NELFA, POP5, CWC27, GPR19, SNX19, EPRS1, WIPF2, HAUS5, GLRX3, COPA, RHOBTB3, BARD1, CNOT8, BUB1, FAM20B, TNPO3, PSMD11, PSME4, FCER1A, RPE, CUL4B, NARS1, OCRL, CANX, TUBA1B, TMEM182, NUDT4, ELAVL1, LSM4, PSMD1, IFT25, DHX34, ISG20L2, ALCAM, ADSL, PDS5A, RGS5, POLE3, ROCK2, PIK3C2A, H2AX, ARNT, USP31, NSL1, PLAA, CCNE2, DBT, NPIPB15, CCHCR1, TM9SF1, AGFG1, ZBTB3, CDC37, HSPA9, RAC1, CSNK2B, AHSA1, IRF6, APC, CPSF6, RFNG, MFN2, ABCC6, GIN1, TMEM126B, HMGB2, CYP17A1, CNOT3, PEX5, PTMA, SLBP, STAG1, CEP350, CDK10, MPC2, PLCB1, RNASEH2A, MAP2K2, SP2, CDC42BPA, VARS1, COL4A1, TAF2, NUP155, PUM1, OSER1, TRRAP, ALMS1, TLK1, SZRD1, FASN, KLHL27, GINS1, NEMP1, TRAPPC13, GLCCI1, DEK, MAPK14, CDK12, CDO1, PEX10, NRF1, YIPF4, BRD8, CCSAP, EIF2B4, RCC1, GORASP2, CKAP5, DPCD, LMNA, SLC46A1, LRRC14, AGGF1, ZPR1, DLGAP5, TOMM70, TCAIM, PRIM2, EPB41, WASL, PEX11B, ZNF318, TIA1, RTCA, RAD51, SURF1, SENP1, TGFBR1, IQGAP2, ECD, GATC, SMC1A, SRM, ZNF718, HSP90AA1, TMEM183A, SNRPA, MAP2K5, ZNF75D, C6orf62, AKR1C1, NUP205, ACACB, CCDC93, UBAP2L, CCNB2, TBC1D16, VPS72, DHPS, AGFG2, ASCL1, SLC11A2, TXN, MTIF2, RASGRF2, DPM2, GALK2, KHNYN, SUZ12, NUP42, H4C2, SDC2, PRIM1, TAX1BP1, NR1D2, SOX13, PPIP5K2, GET1, PRUNE1, IQGAP3, NDC80, ZNF709, RNF168, PLK4, PCBP2, NR6A1, SREK1, ITGB3BP, KDELR2, KATNB1, RUVBL2, DOLK, IARS1, MED24, MLLT10, HNRNPA1, NEUROD2, WNK1, SCNN1G, BIRC5, HNRNPAB, IFT27, KDM3A, VPS50, SPICE1, ISCA1, TARBP1, PMS2, NUP160, SMAD2, SLCO6A1, H2AC17, HIGD2A, PDZK1, COASY, MC2R, PRKAB1, NELFE, KIF1A, RPS14, ZNF852, GPER1, PIR, TRAPPC3, DHX16, TWF1, DCUN1D4, COPS6, WDHD1, SDHC, PABPC1, UBE3C, PPIA, SF3B3, STC1, ZC3H3, DUS4L, R3HDM1, OGT, SPIDR, ATR, DDOST, TOP2A, RXRB, CDC5L, GAB4, SIX6, EFNA1, STAT5B, ANKHD1-EIF4EBP3, FIGNL1, TRIM27, SLC34A3, CDC25C, PWP1, KPNA4, CCNT2, SF3B4, H3C6, GNB1, ARIH2, BMI1, DNPH1, CHN2, TXLNA, SLC25A13, PTGER3, EXOG, CDKAL1, SERPINA1, EEA1, KDM4C, RPS6KA2, RAD1, VWA3B, H4C12, SLC39A7, RNF14, TM7SF2, APOBEC3B, HNF4A, ABI2, CDKN2C, ZNF516, CDC20, ZFTRAF1, SYNCRIP, ASPH, SRPK2, HAT1, SSR1, HAUS3, ALG8, SPIN3, TAPT1, ZNF527, ANKRD17, PRKCA, SRP9, RUVBL1, ELP4, GTF2H4, TOMM40, GBE1, ARID5B, HPS4, TROAP, MAPKAPK5, KPNA2, ERCC4, GRK6, ATP2A2, PHTF2, DENND5B, ASCC3, DDX1, IVNS1ABP, PSMB3, FLAD1, NOL9, IP6K1, CDK7, FARS2, KXD1, SCML2, GNAL, SOX5, METTL3, PTTG1, PTHLH, COPS7A, RFC1, GMPS, FASTK, TP53BP2, DCAF8, ATXN2, RAB28, BCS1L, SEPTIN8, HSP90AB1, LRTM2, RABIF, SPTSSA, EREG, ZKSCAN5, LPCAT3, FANCB, CCT3, SPAST, CAD, MKI67, FAM111B, CDV3, RBM14, B3GALNT2, TAF6, STX10, SLC33A1, TBL1X, LSM2, AP3B1, PRPSAP1, AGPS, BLTP1, CNPY2, ESM1, CALML4, HECTD4, FTSJ1, BLM, RBBP7, NHP2, CEP162, PEX1, POGZ, PER3, RHEB, SLC26A7, MFGE8, IQCH, NBAS, EVI5, GATAD1, POLD1, CAND1, CCNB1, PSPH, NEDD8, AURKA, NPM1, ACACA, POLR2D, CSTF2, NCAPD2, IMPA1, ZNF777, NFYC, FKTN, KIF2C, PCBD2, TXNRD1, HSD17B4, GPN1, NONO, BET1, IFT70A, FDPS, NEBL, TACC2, C5orf24, ZNF282, TUSC2, STIL, IMPDH2, SRSF10, CCNF, PRORP, VCL, MAZ, SLC25A46, AWAT1, DNPEP, NPC1, TK1, ACYP2, ATG12, BAAT, PDK2, CENPI, ERGIC3, SMC4, ANLN, CDK13, IK, CRAT, MAPT, RABGAP1, ARHGAP12, PYROXD1, PKP4
